Gene lists read by software from the paper's tables and supplementary files (Rummagene). Names were converted to human gene symbols, whatever the organism studied; row order is not kept.

Genes (10): ALB CP F2 FGA FGB FGG FN1 HP TF TTR
Column: v1.xml-Table_2-Gene_name

Paper: PMC4764616
